Paper: PMC12518348 (part 7 of 7)
Gene lists read by software from the paper's tables and supplementary files (Rummagene). Names were converted to human gene symbols, whatever the organism studied; row order is not kept.

Column: Table12.xlsx-SM_Mit_genes-Unnamed_0
Genes (1354): AACS, AADAT, AARS1, AARSD1, ABAT, ABCB7, ABCC1, ACADVL, ACAT1, ACBD3, ACO2, ACOT13, ACOT2, ACOX2, ACSL3, ACSS2, ACTRT3, ADAM9, ADAMTS1, ADAMTS10, ADAMTS14, ADAMTS16, ADARB2, ADGRG3, ADGRL4, ADIRF, ADK, ADRB2, ADSS1, AGAP1, AHCY, AHCYL1, AHCYL2, AHSA1, AHSG, AIFM1, AIMP1, AJUBA, AK3, AKNA, AKTIP, ALDH2, ALDH3B1, ALG13, ALKBH5, AMBP, AMER2, AMOT, AMOTL1, ANGPTL4, ANKH, ANKRD17, ANKRD2, ANKRD23, ANKRD28, ANKRD39, ANKRD40, ANKRD9, ANKS1A, ANKS3, ANO5, ANP32E, ANXA7, AP1G1, AP3M1, AP5Z1, APCDD1, APH1B, APPL1, AQP4, ARAP1, ARHGAP17, ARHGAP33, ARHGAP44, ARHGEF16, ARHGEF25, ARHGEF3, ARID4B, ARIH1, ARK2N, ARL4A, ARL6IP5, ARMCX2, ARNT, ARPP19, ARRDC1, ARRDC4, ARV1, ASB2, ASB7, ASB9, ASNSD1, ATF6B, ATG101, ATP10D, ATP13A1, ATP1A2, ATP1A4, ATP1B1, ATP2A1, ATP2A2, ATP5F1B, ATP5F1C, ATP5IF1, ATP5MC1, ATP5ME, ATP5MF, ATP5PD, ATP5PF, ATP8A1, ATP8A2, ATPAF1, ATRIP, ATXN3, ATXN7L1, B3GALNT1, BAG3, BAZ1B, BBS12, BCAS4, BCKDHA, BCL11B, BCL6, BHLHE40, BHLHE41, BICD2, BID, BLM, BLTP1, BLTP3A, BLVRB, BMPER, BOK, BOLA3, BRD2, BRD3OS, BRWD1, BTAF1, BTBD9, BUB1, C11orf21, C17orf100, C17orf58, C1D, C1QBP, C1QTNF4, C20orf96, C5, C6orf62, C8orf88, CA10, CA2, CAB39, CACNA2D4, CACNB3, CAD, CADM4, CALCOCO2, CALM1, CALM2, CAMK2B, CAMK2G, CAMSAP2, CANT1, CARHSP1, CASC3, CAST, CBLL1, CCDC102A, CCDC120, CCDC138, CCDC141, CCDC43, CCDC47, CCDC7, CCDC85B, CCND3, CCNH, CCNL2, CCSER2, CCT8, CD2AP, CD59, CDC16, CDC37, CDC42EP2, CDH15, CDH4, CDHR5, CDK13, CDK16, CDK3, CDK5RAP1, CDR2, CEBPA, CEBPG, CELSR2, CENPO, CEP290, CEP41, CERT1, CFAP410, CGB7, CHCHD10, CHCHD2, CHCHD3, CHD1, CHM, CHMP1B, CHMP4B, CHRDL1, CHRNG, CHST10, CHST14, CIBAR1, CIMIP2B, CIRBP, CISD1, CITED2, CKM, CKMT2, CLDN10, CLDN12, CLDN14, CLDN15, CLEC2D, CLIC5, CLIP1, CLTB, CLTC, CMTR2, CMYA5, CNBP, CNKSR1, CNOT4, COL4A3, COL4A4, COPS4, COQ2, COQ3, CORO1B, CORO2B, COX14, COX17, COX4I1, COX5B, COX6B1, COX6C, COX7A1, COX7B, COXFA4, CPD, CPLANE2, CPNE5, CPPED1, CPSF2, CPVL, CRADD, CRAMP1, CRAT, CREB3L4, CRKL, CRP, CRY2, CRYAB, CS, CSDC2, CSE1L, CSK, CSNK1G1, CSNK2A1, CSRP1, CST3, CSTF2T, CTCF, CTDSP1, CTDSPL, CTNNAL1, CUL3, CUL4A, CUL5, CUTC, CWC15, CX3CL1, CXCL13, CXXC1, CXXC4, CYB561D1, CYC1, CYCS, CYP1B1, CYP27C1, CYP2R1, CYP3A7, CYS1, CYSTM1, CYTH2, DAPK1, DAPK2, DBNDD2, DBP, DCAF5, DCAF6, DCAF8, DCLK1, DCUN1D2, DCUN1D4, DDIT4L, DDX6, DEK, DEMA1, DENND2A, DGKI, DGLUCY, DHRS7B, DIO3, DIPK1C, DIRAS1, DLAT, DLD, DLGAP4, DMWD, DNAAF9, DNAH14, DNAJA2, DNAJB1, DNAJB5, DNAJC18, DNAL4, DOK7, DPF3, DPYSL5, DTX2, DTX4, DUSP7, DUT, DVL2, DYNC2I1, DYNC2I2, DYNLL2, DYNLT3, DYRK1B, DZIP1, E2F5, EBAG9, EBF3, ECH1, ECHDC3, EDN3, EFR3B, EGF, EGFR, EIF1AX, EIF2B3, EIF4E, EIF4E3, EIF4G2, EIF5B, ELK4, EMC10, EMC2, EMC4, EMCN, ENDOV, ENO3, ENOX2, ENSA, EPB41L3, EPHA7, EPHB1, EPM2A, EPOP, EPRS1, EPS15, ERBIN, ERGIC1, ERGIC3, ERMAP, ERV3-1, ETFA, ETFB, ETFDH, ETS1, EXOC7, EYA1, FAAP20, FAM120AOS, FAM131A, FAM171A2, FAM177A1, FAM220A, FAM47E-STBD1, FAM86B1, FANCF, FAR1, FBXL5, FBXO11, FBXO17, FBXO34, FBXW7, FBXW8, FCAR, FCGRT, FEM1A, FER1L6, FERMT2, FGA, FGD1, FGD6, FGF11, FGG, FGGY, FGL1, FHIP1B, FHL1, FHOD1, FILIP1L, FKBP3, FKBP4, FLG, FLG2, FLII, FOXJ3, FOXO3B, FOXRED2, FREM2, FUBP1, FUNDC2, FUT4, FXYD6, FYCO1, FYTTD1, FZD2, GABRB3, GALNT10, GALNT7, GARS1, GAS1, GAS2, GBE1, GBP2, GDF7, GEMIN2, GEMIN4, GFM1, GFM2, GFOD1, GHDC, GHITM, GLCCI1, GLDN, GLUD1, GNG10, GOLT1B, GORAB, GORASP2, GOT1, GOT2, GP1BB, GPD2, GPLD1, GPN3, GPR153, GPR157, GPR161, GPR37, GPR4, GPR88, GPSM2, GREM2, GRN, GSDMC, GSK3B, GTF3C1, GXYLT2, H4C11, H4C15, H4C2, H4C6, HACL2, HADHA, HADHB, HAMP, HAPSTR1, HAS3, HASPIN, HAT1, HAUS1, HAUS8, HBS1L, HCFC2, HCN3, HDAC4, HDGF, HDLBP, HEATR5B, HECTD2, HENMT1, HERC1, HERC2, HERC3, HES6, HIBADH, HIKESHI, HIPK1, HLA-F, HMCES, HMCN2, HMGB1, HMGCL, HMGXB3, HNRNPD, HNRNPH3, HOOK3, HOXC4, HP, HPN, HPS5, HRC, HSDL2, HSF4, HSP90AA1, HSPA1A, HSPA1B, HSPA9, HSPB7, HSPD1, HSPE1, HSPH1, IBTK, IDH2, IDH3A, IDH3B, IDI1, IDI2, IDUA, IER3IP1, IFT140, IFT52, IFT56, IGF2BP1, IGFBP1, IGSF11, IKZF5, IL17B, IL32, IMMT, IMPA2, ING1, INPP5K, INSRR, INSYN1, INTS14, IPO13, IQCK, IQCN, IRAK1BP1, ISCU, ISYNA1, ITGA4, IWS1, JMJD4, KAT6A, KAT7, KATNB1, KCNA5, KCNA7, KCNJ11, KCNJ3, KCNQ5, KCTD13, KCTD17, KCTD9, KHDC4, KIAA0753, KIAA0825, KIAA1614, KIF1C, KIF5B, KLF10, KLHDC4, KLHL25, KLHL30, KLHL33, KLHL42, KNDC1, KPNA3, KRR1, KRT1, KRT5, KSR2, KTN1, L3HYPDH, LAPTM4B, LARP4, LBP, LCOR, LDHD, LEO1, LGALSL, LHFPL2, LIN7C, LIPG, LONP2, LPGAT1, LPIN2, LRPPRC, LRRC23, LRRC27, LRRC57, LRRC8B, LRRC8D, LRRFIP2, LSM3, LTF, LTK, LYNX1, LYPLA1, LYRM7, LYSMD3, MACROD1, MACROH2A1, MAGED4B, MAGEE1, MAN1B1, MAOB, MAP2K3, MAP3K14, MAP3K20, MAP4, MAP6D1, MAP9, MAPK12, MAPK7, MAPK8IP1, MAPK8IP2, MAPKAPK3, MAPT, MARCHF2, MARCHF7, MARCHF8, MARK3, MATR3, MB, MBD5, MCRS1, MDH2, MDM2, MECP2, MED12L, MED13, MED14, MED20, MED6, MEF2D, MELTF, MEN1, METAP2, MEX3D, MFN2, MGAT5, MIA2, MICAL1, MICALL1, MID1, MID1IP1, MINAR1, MISP3, MKNK2, MKS1, MLC1, MMP9, MMRN2, MN1, MOB4, MORF4L1, MORF4L2, MOV10, MPDZ, MPP1, MPV17L, MPZ, MRPL13, MRPL14, MRPL19, MRPL2, MRPL33, MRPL35, MRPL39, MRPL9, MRPS9, MSANTD3, MSL2, MST1, MTCP1, MTDH, MTHFD1, MTLN, MTMR10, MTNAP1, MTREX, MTUS1, MXD1, MYBPC1, MYH1, MYH2, MYH4, MYH7, MYL2, MYL3, MYL4, MYLK2, MYMK, MYMX, MYNN, MYO18B, MYORG, MYOZ3, N4BP2L2, N4BP3, NAA50, NAGLU, NARS1, NAV2, NAV3, NBAS, NBEAL1, NBPF26, NCAPD2, NCOR1, NCS1, NDEL1, NDUFA1, NDUFA10, NDUFA12, NDUFA13, NDUFA5, NDUFA6, NDUFA7, NDUFAB1, NDUFAF1, NDUFAF7, NDUFB10, NDUFB3, NDUFB6, NDUFB8, NDUFB9, NDUFS1, NDUFS2, NDUFS4, NDUFS8, NDUFV2, NEB, NEK8, NELFCD, NEMF, NEMP1, NEURL2, NFAT5, NFIC, NFYA, NGRN, NINL, NIPAL3, NIPBL, NIPSNAP1, NIPSNAP2, NKAIN1, NKAIN4, NKIRAS1, NLRP1, NNAT, NNT, NOA1, NOAZFP, NOL3, NOP9, NPAT, NR1D1, NR1D2, NR4A3, NRAP, NRF1, NSF, NSUN7, NT5C3A, NT5C3B, NT5DC2, NTF3, NUBP1, NUCLEOLIN, NUDC, NUDCD3, NUDT17, NUFIP2, NUP43, NXN, OCA2, OGDH, OIP5, ONECUT2, OPA1, OPTN, ORMDL3, OSBPL1A, OSTN, OTULINL, OXR1, P2RX1, P2RY2, P4HA1, PABPC1L, PABPC5, PADI2, PAFAH1B1, PAIP2, PALS1, PAN3, PAPSS1, PAQR4, PAQR7, PARK7, PCARE, PCCB, PCED1A, PCGF5, PCMT1, PCMTD1, PCNP, PCYT1B, PDAP1, PDCD1LG2, PDE11A, PDE4A, PDE6B, PDHA1, PDHX, PDLIM3, PDLIM5, PDS5B, PEBP4, PEDS1, PEG3, PERM1, PEX10, PEX19, PFKL, PFKM, PFKP, PGF, PGK1, PGLS, PGM1, PGP, PHACTR4, PHETA2, PHF19, PHKA1, PHLDA3, PHTF1, PHTF2, PI4KB, PICALM, PIGO, PITHD1, PITPNM1, PKDCC, PKP4, PLA2G12A, PLAAT5, PLCD3, PLD2, PLEKHG4, PLEKHH1, PLIN4, PLOD1, PLPPR4, PNMA6A, PNN, PNPLA3, PNRC2, POFUT2, POLA2, POLI, POLR3GL, POMC, POMT1, POP7, POU2AF3, POU2F1, PPDPFL, PPIG, PPIL4, PPM1A, PPM1E, PPM1J, PPM1M, PPP1R1A, PPP1R2, PPP1R27, PPP2CA, PPP2R2A, PPP3CA, PPP3R1, PPP6R3, PPTC7, PRDM11, PRDM15, PRDM8, PRDX2, PRDX3, PREB, PRELID3A, PRICKLE3, PRKAB2, PRKAR1B, PRKAR2A, PRKRA, PRPS1, PRR33, PRRC2C, PRUNE2, PRX, PRXL2B, PSEN2, PSMB1, PSMB6, PSMD12, PSRC1, PTCD3, PTGFR, PTK2B, PTP4A1, PTPN21, PYGM, QKI, RAB10, RAB11FIP5, RAB14, RAB1A, RAB21, RAB5A, RAB6A, RAB7A, RABGEF1, RABL2A, RAD23A, RAF1, RAG1, RALA, RALGAPA2, RAMP1, RANBP2, RANBP6, RASA4, RBCK1, RBM14-RBM4, RBM18, RBP7, RCBTB2, RCC2, RCOR1, RCOR3, RDX, REEP2, REEP3, REEP5, REPS2, RETSAT, RFK, RFNG, RFTN1, RGPD6, RGS5, RGS6, RHEB, RIPOR2, RNF10, RNF11, RNF111, RNF144B, RNF145, ROCK2, ROGDI, RPH3AL, RPL10A, RPL13, RPL18A, RPL23A, RPL3, RPL35, RPL36, RPL39, RPL39L, RPP14, RPRM, RPS14, RPS19, RPS27L, RPS29, RPS6KA3, RPS9, RPUSD4, RRAD, RRM1, RRM2B, RRP36, RSF1, RSRC2, RTEL1, RTL9, RUSF1, RWDD1, RYR1, S100A1, SAMD13, SAR1A, SAR1B, SARNP, SART3, SBNO1, SC5D, SCAMP4, SCAND3, SCARB2, SCN1B, SCT, SDCBP2, SDHA, SDHB, SDHD, SEC13, SEC14L5, SEC62, SELENOK, SEMA3E, SEMA4D, SENP2, SEPTIN4, SERBP1, SERTAD1, SETD3, SETDB2, SGSM3, SH3BGR, SH3BP5, SHANK1, SHANK3, SHC2, SHISA3, SHISA4, SIRAL1, SIRAL2, SIX5, SKP1, SLAIN2, SLC11A2, SLC12A9, SLC16A1, SLC16A3, SLC24A2, SLC25A11, SLC25A12, SLC25A24, SLC25A25, SLC25A4, SLC25A6, SLC26A11, SLC26A6, SLC30A5, SLC31A1, SLC35A4, SLC35D2, SLC35E2B, SLC35E4, SLC35H1, SLC36A1, SLC36A2, SLC39A7, SLC41A1, SLC4A2, SLC4A3, SLC75A1, SLC7A7, SLC8A3, SLC9A6, SLCO5A1, SLITRK4, SLX4IP, SMAD3, SMAD5, SMCHD1, SMG7, SMYD5, SNCG, SNN, SOD1, SON, SP5, SPAG6, SPAG7, SPAG9, SPATC1L, SPEF2, SPMIP4, SPNS1, SPON2, SPTBN4, SPTBN5, SPTLC2, SPTSSA, SRGAP2, SRP14, SRP54, SRP9, SRSF4, SRSF6, SSBP4, ST3GAL4, ST6GALNAC4, ST7L, ST8SIA1, ST8SIA2, STAC3, STAG2, STAM, STARD3, STAU2, STIM1, STIP1, STK36, STK39, STOX1, STRIP1, STRIT1, STUB1, STUM, STYX, SUCLA2, SUCLG1, SUCLG2, SUPT3H, SVIL, SVIP, SWAP70, SYCE1L, SYNE2, SYNE3, SYNM, SYNPO, SYPL1, SYT1, SYT17, SYT7, TAB2, TADA1, TADA3, TAF13, TAF6L, TAF7, TAF9B, TAOK1, TAPT1, TARBP2, TAS1R1, TAS1R3, TAX1BP1, TBC1D16, TBC1D22B, TBC1D3L, TBX15, TBX18, TCEAL3, TCEAL4, TCF25, TCF7, TCF7L2, TCTN1, TECTA, TERF1, TERF2, TEX14, TEX2, THRB, TIMM17A, TIMM21, TLN1, TM4SF1, TMA7, TMBIM1, TMED5, TMEM11, TMEM120B, TMEM17, TMEM184B, TMEM234, TMEM255A, TMEM258, TMEM39B, TMEM40, TMEM44, TMEM51, TMEM59L, TMEM65, TMEM71, TMOD1, TMOD4, TNFRSF10A, TNFRSF19, TNNC1, TNNI2, TNNT1, TOB1, TOGARAM2, TOMM40L, TOMM70, TOX3, TP53INP2, TPM3, TPPP, TPT1, TRABD2B, TRAPPC12, TRAPPC2, TRAPPC6B, TRDN, TRIAP1, TRIM2, TRIM32, TRIM7, TRIP10, TRRAP, TSC22D4, TSPAN18, TSPAN33, TSPAN4, TSPAN6, TTC28, TTC33, TTC34, TTC39A, TTC39C, TTC4, TTC8, TTLL1, TTLL4, TTLL7, TTN, TUBA4A, TUSC3, TXNRD1, UBA3, UBAC1, UBE2A, UBE2D4, UBE2E1, UBE2F, UBE2QL1, UBE2R2, UBE2V2, UBE3D, UBL4A, UBR2, UBR3, UCHL5, UCP3, UQCC1, UQCC4, UQCR10, UQCR11, UQCRB, UQCRC1, UQCRC2, UQCRFS1, UQCRQ, USP15, USP27X, USP47, USP7, USP9X, USPL1, UXT, VAMP3, VAPA, VAPB, VASH1, VBP1, VDAC1, VDR, VEGFA, VIPR2, VWA8, VWCE, WARS2, WDR27, WDR76, WHRN, WLS, WNK1, WNK2, WNT3, XIAP, XYLB, YARS1, YTHDF3, YWHAE, YWHAG, YY1, ZBTB11, ZBTB20, ZBTB22, ZBTB7B, ZC2HC1A, ZC3HAV1L, ZCCHC2, ZDHHC1, ZDHHC15, ZDHHC18, ZFAND6, ZFP91, ZHX1, ZKSCAN7, ZMAT2, ZMYM5, ZNF143, ZNF148, ZNF175, ZNF229, ZNF233, ZNF25, ZNF300, ZNF311, ZNF324, ZNF367, ZNF385A, ZNF444, ZNF460, ZNF462, ZNF496, ZNF517, ZNF521, ZNF546, ZNF581, ZNF609, ZNF624, ZNF672, ZNF680, ZNF750, ZNF765, ZNF808, ZNF883, ZSWIM1, ZWILCH, ZYG11B

Column: Table5.xlsx-A_-_Sex-biased_genes_All-Genes_detected_in_each_tissue; Table5.xlsx-A_-_Sex-biased_genes_All-76_genes_detected_here
Genes (75): ACTR10, ADIRF, ASMTL, BST2, CD99, CGA, CLDN5, CMTR1, COMP, DDX3X, DDX3Y, DHRSX, EIF1AX, EIF1AY, EIF2S3, EPSTI1, ETV7, FAM227A, FOSB, HAMP, HBEGF, HELZ2, HERC5, HLA-DOA, IFI44, IFI44L, IFI6, IFIH1, IFITM1, IL33R, IRF9, ISG15, JCHAIN, KCNB1, KDM5C, KDM5D, KDM6A, KLHL31, LAP3, LGALS3BP, LY6E, MTHFD1, MX1, MX2, MYCN, NLGN4Y, OAS1, OAS2, OAS3, OASL, PECAM1, PIGR, PSMB9, PTX3, PUDP, PZP, RPS4X, RPS4Y1, RSAD2, SAMD9L, SELE, SHOX, SLC60A2, SMC1A, STAT1, STS, TBL1Y, TPM1, UBA1, USP9Y, UTY, XAF1, ZBED1, ZFX, ZFY

Column: Table5.xlsx-A_-_Sex-biased_genes_All-Unnamed_3
Genes (76): ACTR10, ADIRF, ASMTL, BST2, CD99, CGA, CLDN5, CMTR1, COMP, DDX3X, DDX3Y, DHRSX, EIF1AX, EIF1AY, EIF2S3, EPSTI1, ETV7, FAM227A, FOSB, HAMP, HBEGF, HELZ2, HERC5, HLA-DOA, IFI44, IFI44L, IFI6, IFIH1, IFITM1, IL33R, IRF9, ISG15, JCHAIN, KCNB1, KDM5C, KDM5D, KDM6A, KLHL31, LAP3, LGALS3BP, LY6E, MTHFD1, MX1, MX2, MYCN, NLGN4Y, OAS1, OAS2, OAS3, OASL, PECAM1, PIGR, PSMB9, PTX3, PUDP, PZP, RIGI, RPS4X, RPS4Y1, RSAD2, SAMD9L, SELE, SHOX, SLC60A2, SMC1A, STAT1, STS, TBL1Y, TPM1, UBA1, USP9Y, UTY, XAF1, ZBED1, ZFX, ZFY
